Paper: PMC5428860
Gene lists read by software from the paper's tables and supplementary files (Rummagene). Names were converted to human gene symbols, whatever the organism studied; row order is not kept.

Column: 41598_2017_638_MOESM4_ESM.xlsx-Table_S5-Unnamed_7
Caption: genes and the PudMed IDs for nearest QTLs, were given in Tables S3 through **S5**  Supporting Info
Genes (55): NNT RPL37 STK3 DGAT1 MAPK15 HMGCS1 MROH1 NIPBL RHPN1 ODF1 FOXH1 NPR3 MROH2B ZFTRAF1 PTGER4 DAB2 RANBP3L NOTCH1 CTCFL ZC3H3 RIMOC1 LY6H TSC1 UBR5 MMP24 EMB CDH6 OXCT1 C9 OSMR GHR PELO VPS28 MRPS30 LY6D PKD2 MC3R KLF10 PLEC PTK2 ROR1 HCN1 ZNF707 SPEF2 FBXO4 C7 RICTOR EGFLAM TRAPPC9 SDC2 WDR70 C6 ADAMTS12 FYB1 SACK1H

Column: 41598_2017_638_MOESM3_ESM.xlsx-Table_S4-Unnamed_7
Caption: effects and QTL heritabilities of this SNP for three traits were shown in Figure **S4**  Supporting Info
Genes (50): CHRAC1 KCNK9 SCRIB ZFAT MROH1 COL22A1 LY6K PLEKHA5 MAF1 VPS28 DGAT1 EPS8 GHR ARHGAP39 LYPD2 GML SACK1H ZNF707 LY6D LMO3 SLC15A5 OPLAH LY6H ZFTRAF1 EEF1D FOXH1 DERA PTK2 ADGRB1 ZC3H3 ZNF7 SLC45A4 AGO2 COMMD5 RERGL NRBP2 MAPK15 KHDRBS3 TSNARE1 PIK3C2G GPR20 C8orf33 PLEC RHPN1 SOX5 PLBD1 PUF60 STRAP TRAPPC9 SPATC1

Column: 41598_2017_638_MOESM2_ESM.xlsx-Table_S3-Unnamed_7
Caption: QTN, the cumulative dominant effect predicted by fGWAS-F was very close to zero (Table **S1**)  Supporting Info
Genes (12): C8orf33 TSPAN8 ZFTRAF1 TRAPPC9 AUTS2 ZNF707 HTR2A VPS28 PTK2 FOXH1 PLEC DGAT1
